Paper: PMC5754468
Source: Rummagene, which extracts columns of genes from supplementary tables. Genes are given as human symbols even where the study used another organism, and not in the table's order.

Column: mp2017205a.nxml--Chemokine
Caption: these analyses. Details of the studies and the calculated differences can be seen in **Table 1**  Summary table of effect estimates for blood chemokines with nonsignificant findings between depressed and nondepressed individualsBlood (plasma/serum)CCL5CCL7CXCL9CXCL10CSFCXCL8
Genes (5): CCL5, CCL7, CXCL10, CXCL8, CXCL9
